Gene lists read by software from the paper's tables and supplementary files (Rummagene). Names were converted to human gene symbols, whatever the organism studied; row order is not kept.

Genes (411): AAK1 AARS1 ABAT ACADVL ACLY ACOT9 ACTN2 ADGRB1 AFG3L2 AGAP3 AGFG1 AK3 AKT3 ALDH18A1 ALDH1B1 AMIGO1 ANK2 ANK3 ANXA5 ANXA6 AP2S1 AP3D1 ARCN1 ARFIP2 ARG2 ARHGAP21 ARHGEF2 ARL8A ARPC4-TTLL3 ARPP19 ATG2B ATG7 ATL1 ATP1A1 ATP1B1 ATP1B2 ATP5PO ATP6AP1 ATP6V1D ATP6V1E1 AVL9 BDNF BLMH BOLA1 BOLA3 BOLL BORCS8 BPNT1 BROX C3orf18 CA1 CADPS2 CALCOCO1 CAMK2A CAMKK2 CBX3 CCDC6 CCT6A CD47 CD55 CFL2 CHN1 CIAPIN1 CLINT1 CLPTM1 CLUH CMAS CMPK1 CNGA1 CNRIP1 CNTLN COA7 COPS4 COPS5 COPS7B COX5B CPLX2 CPNE3 CPNE5 CRACDL CRK CRTC1 CRYZL1 CSDE1 CSNK2B CTBP2 CTNNA1 CTSL CUL3 CUL5 CYCS DAG1 DCLK2 DDT DDX1 DDX17 DDX3X DECR1 DENR DIP2C DIRAS2 DLAT DLD DLG3 DMWD DNM1 DNM2 DOCK4 DTD1 DYNC1H1 DYNC1I1 DYNLL1 ECI2 EEF1A2 EEF1B2 EEF1G EEF2 EFNB3 EGFLAM EHD3 EIF2S1 EIF2S3 EIF3C EIF3D EIF3G EIF4E EIF4G2 EIF6 ELAVL1 ELFN2 EP400 EPB41L1 EPB41L3 EPHA4 EPN1 EPS15 ESAM EVL EWSR1 FABP7 FAM228B FARP1 FARSB FBXL16 FBXO2 FBXO22 FBXO3 FERMT2 FGB FKBP1A FKBP1B FKBP4 FLOT1 FTO FUCA1 FXN GABRQ GAS7 GCC2 GFRA2 GIGYF2 GLRX5 GNB1 GNS GRPEL1 GSTM3 GSTP1 GSTT1 H2BC5 H4C8 HDDC3 HEXA HLA-C HMGCS1 HNRNPA1 HNRNPH1 HNRNPL HNRNPR HNRNPUL2 HOMER1 HPCA HPCAL1 HSD17B10 HSD17B4 HSP90AA1 HSP90AB1 HSPA12A HSPD1 HSPE1-MOB4 HTRA2 IARS1 IBA57 IGLON5 IGSF21 ILF2 ILF3 INF2 ISCA2 ISOC1 ITPKA ITSN1 KATNAL1 KCNK1 KCTD12 KHDRBS3 KIF21A KLC1 KPNA2 LONP1 LPP LRRC59 LYSMD1 LZTFL1 MACROD1 MACROD2 MAGI1 MAL2 MAP6D1 MAPRE2 MAPRE3 METTL26 MICAL3 MLIP MMUT MRPL37 MSI2 MTCL3 MYH10 MZT1 NARS1 NDUFV2 NECAB1 NEGR1 NFU1 NIF3L1 NIPSNAP2 NLGN2 NRN1 NRXN1 NTPCR NUCLEOLIN NUDT21 NUDT3 NUDT9 NUMA1 OGDH OGDHL OPTN OSBP OSGEP OXSM PABPC4 PADI2 PAK1 PAK3 PBRM1 PCBP1 PCNA PDE4D PDIA3 PDIA6 PDLIM5 PHB1 PHGDH PHYHIP PICALM PIH1D1 PIP4K2A PIP4K2B PIP5K1A PITPNB PKP4 PLCL1 PLEKHA6 PMVK PPAT PPIL1 PPP1CB PPP1CC PPP1R1A PPP1R3D PPP2R5E PPP4C PRAF2 PRKACB PRUNE2 PSMB3 PSMD1 PSMD6 PTGES3 PTPN12 PUF60 QPRT RAB19 RAB33B RAB39A RAB3D RAB5A RAB5B RAB6B RABEP1 RABGGTB RAD23A RALA RAP1GAP2 RBBP8 RBM26 RCN1 RENBP RO60 RPA1 RPL11 RPL18 RPL24 RPL5 RPL7 RPLP0 RPS18 RPS2 RPS6 RPS8 RPSA RTRAF RUFY3 RUNDC3A S100B SAE1 SASH1 SCAMP3 SCG2 SDHB SEC13 SEC14L2 SEC31A SEMA7A SERBP1 SERPINB9 SERPINI1 SEZ6L2 SH3BGRL SH3GL1 SH3PXD2A SHISA7 SIRT5 SLC25A5 SLC38A3 SLK SMAP2 SMARCE1 SMIM12 SNAP29 SNAP91 SNAPIN SNX1 SNX12 SNX6 SRGAP3 SRM SRSF3 STAC2 STAM2 STAU1 STIM1 STRAP STX18 SYNGAP1 SYNGR1 SYNPR SYNRG TAGLN2 TATDN1 TBCC TCP1 TFAM TMEM132B TOR1AIP1 TP53BP1 TRNT1 TSPAN7 TUBA1A TUBA3C TUBA4A TUBA4B TUBB TUBB2A TUBB3 TUBB4A TUBB6 TUFM TXNRD1 U2AF2 UBE2O UBE3A UBFD1 UCHL5 ULK1 UQCRC2 UROS VARS1 VDAC2 WDR47 WDR77 XPNPEP1 XRCC6 YARS1 YBX1 YWHAG ZC3H4 ZER1 ZNF580 ZNF90
Column: 13195_2020_623_MOESM3_ESM.xlsx-Cluster1-Alzheimer_s_disease_progression_characterized_by_alterations_in_the_molecular_profiles_and_biogenesis_of_brain_extracellular_vesicles
Caption: and distribution along the AD course, we performed fuzzy c-mean clustering as previously described [**2**]  Additional file 3

Genes (267): A2M A2ML1 ACAT1 ACBD7 ACO1 ACOT1 ACTBL2 ACTN1 ACTR3 ADA ADD2 ADPRS AHCY AKAP12 AKR7A2 ALDH3B1 ALDH4A1 ALDH6A1 APEX1 ARHGDIA ARPC1A ARPC1B ASCL4 ASPA ATP2B1 ATP6V1F ATP6V1G2 B2M BCAT1 BDH2 BPGM BRCC3 BRSK1 BSDC1 BTF3 C11orf68 C15orf40 C3 CA3 CA5B CACNA2D2 CADM1 CALML3 CAMKK1 CAPS CAPZA2 CARHSP1 CAST CAT CCS CIC CIRBP CLSTN1 CLYBL CNTNAP4 CORO1B CPNE6 CPPED1 CRYL1 CSPP1 CYP4F8 DCD DCTN2 DCXR DIABLO DLG4 DLST DNAL1 DOP1B DPP6 DPYSL5 DSC1 ECHS1 EIF3J ELAVL3 ENDOD1 ENO3 EPB41L2 EPB41L4A EPDR1 EPPK1 ERAP1 ERP29 ETHE1 FABP5 FAHD1 FAM107B FBL FNDC1 FTH1 FTL GAD1 GALE GALNS GATM GCDH GFER GFPT1 GGA1 GGCT GGPS1 GLRX GLUD1 GMPR GMPR2 GNAS GNPDA2 GPI GPM6A GPR158 GRB2 GSK3B GSS GSTM1 GSTM2 HABP4 HADHB HARS1 HBB HBD HCFC1 HDHD3 HEXB HIF1AN HKDC1 HMGN2 HSPA2 HSPBAP1 IGFBP2 ITPA ITPRIP IVD JAM3 KCTD16 KIF5C KPRP KRT1 KRT12 KRT71 KRT76 KRT77 KRT9 LAMTOR3 LANCL1 LASP1 LGALS1 LIPA LSM2 MAN2B2 MAP4K4 MAPK10 MAPK9 MATK MCTS1 ME2 METAP2 MFF MIF MTUS2 MYG1 MYLK2 MYO6 NAA15 NAE1 NAGK NBL1 NCDN NFASC NHLRC2 NIPAL4 NKAPD1 NME1 NPTX1 NPTXR NT5C NTRK2 P4HB PANK4 PCDH19 PDAP1 PDE6D PDGFRB PDLIM2 PFKFB1 PGM1 PGM2 PKM PLEKHB1 PMP2 PPP2R5C PPP3CA PPT1 PRDX4 PRKCSH PRKDC PRMT1 PRSS1 PSMA7 PSMB5 PSMD4 PSME2 PSME3IP1 RAB43 RAB8B RAC3 RANBP3 RBBP9 RBMX REXO2 RNPEP RPL18A RPL22 RRAS RTN1 RYR3 SAMD11 SARNP SAT2 SCG5 SCRN2 SERPINA3 SGTB SH3BGR SH3BGRL3 SHANK1 SHISA4 SIRPA SIRT2 SNCG SNRPD3 SOD2 SPAG7 SPRYD4 SPTB SPTBN2 STAMBPL1 STMN3 STX12 SUCLG2 SULT4A1 SYT7 TACO1 TAGLN TCEAL2 TGFBI THBS1 TMLHE TPI1 TPMT TPP2 TRAPPC3 TTN TXN TXNDC12 UBE2D3 URI1 UTS2 VSNL1 VSTM2B WASF1 WDR1 WDR13 WNK2 YWHAZ ZNF207 ZNF428 ZRANB2
Column: 13195_2020_623_MOESM3_ESM.xlsx-Cluster2-Cluster_2
Caption: and distribution along the AD course, we performed fuzzy c-mean clustering as previously described [**2**]  Additional file 3

Genes (155): ABL2 ACAN ACSS3 ADD3 ADGRL3 AFM AGRN AKAP19 AKR1A1 ALDH1L2 ANXA3 ATAD2 ATXN2 BAZ1B BIVM-ERCC5 BNIP3 C1S C1orf174 C5orf24 CAP2 CASR CC2D1A CCAR1 CCAR2 CCDC177 CD320 CDC42SE1 CGREF1 CHAMP1 CHERP CLASP2 CLEC3B CNDP1 CNTFR CNTNAP5 COA8 COPS2 CPLX1 CROCC2 CRP CTSB CUTC CZIB DBN1 DCP1B DDX41 DMD DNAJC12 DOHH DSG1 DVL3 DYNC1I1 EEIG1 EFNB2 ELAVL2 ELAVL4 ELK1 FAF1 FAM120B FCGBP FEN1 FKBP2 FLNA FXR2 G3BP2 GANAB GGACT GMFG GPM6B GPRIN1 HAPLN1 HDGFL2 IQCK ISCU ITIH2 JAG2 JUP KARS1 KAT6B KRT6A KRT81 LDB3 LMO7 LRBA LRRC40 LRRC57 LSM4 MACO1 MAP2K3 MAPK3 MAST1 MYL11 MYL6 MYO1G NAGA NCOA7 NDUFAF2 NDUFB1 NELL2 NUDCD2 OPALIN OXLD1 PDK3 PDXP PGLYRP4 PHLDB1 PHYHD1 PLEKHA2 PLIN4 PPA2 PPIP5K1 PSD3 PSMB8 RAB27B RAB8A RAP1B RBP4 RPEL1 RPS27A SCN7A SETSIP SF1 SLC3A2 SMARCC2 SNCB SNRNP70 SNW1 SORD SPATA33 SPG7 SPTBN4 STXBP6 SUMO3 SYNGR3 SYNJ1 TAC3 TBCA TBCE TCEA2 TMEM230 TRMT10B TSN UBE2E2 UBE2M UBL4A UFM1 USP43 VAPB VPS13C VTCN1 WDR20 YKT6 YTHDF2 ZFP69B ZFR
Column: 13195_2020_623_MOESM3_ESM.xlsx-Cluster3-Cluster_3
Caption: and distribution along the AD course, we performed fuzzy c-mean clustering as previously described [**2**]  Additional file 3

Genes (159): AAMDC ABCD2 ABLIM3 ACAD9 ACADM ACOX1 ACY1 AHNAK AHNAK2 ALDH1A2 ALYREF ANXA13 APOOL ARFGAP1 ARL6IP4 ASPNAT ASS1 ATG13 ATG9A ATP5PF BNIP3L BTBD8 C12orf57 C1orf198 C4A CACNB3 CADM2 CADM4 CALD1 CARTPT CD24 CD44 CDC42EP4 CEND1 CEP78 CNOT3 COL16A1 COPB2 COPS7A COX7A2L CPOX CPS1 CSRP2 CTNNBIP1 DAB2IP DCLK1 DDI2 DPP3 DYNC1LI2 EDF1 EEIG2 EFHD1 EPN2 ERMN ERVK3-1 ESD ETFA FAIM2 FCER1G FGB FMN1 FXR1 GAB1 GALNT12 GCLC GLIPR2 GNAI2 GNG3 GOT2 GPS1 GRAPL GSDME HCLS1 HMGA1 HSPB1 IQANK1 KIAA1549L KRT15 KRT6C LACTB2 LAMTOR1 LIN7B LRRFIP1 LSM6 LUZP1 MAP1A MAP3K3 MAP6 MAP7D2 MEF2C MTDH MTX3 NDRG4 NME2 NRIP2 NUCKS1 NUP93 OR7C1 ORM2 PCLO PGAM2 PGM3 PI4K2A PODXL2 PPP1R12C PRPSAP2 PRRC2B PRUNE1 PSIP1 PSMD9 RAB3GAP1 RAMAC RDH13 RDX REEP2 RGS6 RHOA RPL4 RPLP2 SAA1 SAFB2 SCAMP1 SERPING1 SH3GLB1 SH3KBP1 SLC16A1 SLC25A46 SLC44A1 SLC9A6 SLIRP SNRK SNTG2 SPECC1 SRCIN1 SRP72 SRSF8 SRXN1 SSBP3 STAT2 STK24 STRBP STX7 TAF10 TDRP TIMM10 TIMM10B TIMM8A TIMM9 TMPO TMSB4X TNC TPM3 TPR TRAPPC12 TSC22D1 VAMP3 WBP11 WFS1 ZDHHC5
Column: 13195_2020_623_MOESM3_ESM.xlsx-Cluster4-Cluster_4
Caption: and distribution along the AD course, we performed fuzzy c-mean clustering as previously described [**2**]  Additional file 3

Genes (174): ABCF1 ACER3 ACO1 ACOT7 ACSBG1 ACTA2 ADH1B AHSA1 AJAP1 AMOTL1 API5 APOC2 ARID1B ARPC4 ATP5F1D ATXN10 BAG3 BOLA2 C19orf12 C1orf53 CACNB1 CARNS1 CDC42 CELSR2 CEP43 CGGBP1 CHCHD3 CHD4 CIP2A CNOT2 COBL COQ8A COX6C COX7C CRACD CREBZF CSF1 CSTF2 CTIF CUEDC2 CYB5R2 DDX20 DLG5 DMXL2 DNAJB6 DNAJC5 ECHDC1 EIF4A1 EIF4ENIF1 EIF4H FAM107A FOXK2 FSIP2 FUS GABRA1 GAS2L2 GNG2 GNGT2 GOLGA3 GPRC5B GPRC5C GRID2IP GSDMA HAS1 HDLBP HK1 HLA-A IGBP1 IK IKZF2 IL17B IRS2 JUND KIAA1191 KIAA1549 LARP4B LETM1 LIN7A LIN7C LRFN1 LSP1 MADD MAP4 MARK3 MDH1 MEF2D MICOS13 MLC1 MMP24OS MSANTD3-TMEFF1 MT1E MTNAP1 MTRF1L MYH7 MZT2B NCOA5 NDUFA12 NDUFA7 NDUFS5 NECAP1 NEDD4L NFAT5 NFX1 NHERF2 NOLC1 NOP2 NRIP3 NUP35 OXR1 PCDH7 PCSK1N PDCD10 PDHX PLCB1 PMCH PNMA6A PNPLA6 POLR1D POLR2D PPP1R1B PPP1R9B PPP2R5A PPP6R2 PRDX5 PRICKLE1 PSRC1 PTER PUM1 RAPGEF2 RBFOX2 RLBP1 RPS12 RPS26 RPS27A RTKN SAP18 SCAF8 SCAMP5 SCP2 SEL1L SFXN1 SLC12A6 SLC1A3 SLC44A2 SLC6A11 SMN2 SMOC1 SNPH SORBS1 SORD SP2 SPATS2 SPR SQSTM1 SRPK2 SSBP2 ST6GAL2 STAT1 SYBU SYNM TAB3 TECR TEPSIN TIMM8B TMEM163 TPM3 TRIM47 UBA6 UQCR10 VAMP5 VAMP8 VIP VPS4B WASHC2C
Column: 13195_2020_623_MOESM3_ESM.xlsx-Cluster5-Cluster_5
Caption: and distribution along the AD course, we performed fuzzy c-mean clustering as previously described [**2**]  Additional file 3

Genes (305): ACAA1 ACAA2 ACADS ACO2 ACY3 AGT AHCYL1 AHCYL2 AK1 ALAD ALCAM ALDH16A1 ALDH1A1 ALDH7A1 ALDOC AMPH AP1B1 APBA1 APEH APOE ARF3 ARHGAP23 ARHGAP27 ARHGDIB ARHGEF18 ARID1A ARL15 ARL3 ARMH3 ASPSCR1 ATCAY ATF2 ATOX1 ATP5F1B ATP5MG ATP6V1G3 ATXN2L AUH BCAM BCKDHA BICDL1 BLOC1S2 BRD4 BSN C11orf58 C1orf50 CAB39 CAB39L CABP1 CACNA1E CALB1 CALM2 CAMK2N1 CAMK2N2 CAPN1 CBX1 CCDC125 CCDC25 CD59 CDH2 CDKN1B CDV3 CETN2 CFL1 CHCHD7 CHD5 CHGB CHMP5 CKMT1A CLPP CNNM1 CNOT12 CNP COQ6 COX19 COX6B1 CRMP1 CRYBG3 CS CST3 CTH CTSH CUTA DBI DCTN4 DDAH1 DDX24 DFFA DGUOK DIP2B DNAH8 DNLZ DNPEP DPP9 DTNA DUT DYNLL2 DYNLT3 DYRK4 ECH1 EDARADD EFEMP1 EIF4EBP2 EIF5 ENO1 ENPP4 ENPP6 EOLA1 ERBIN FAM120A FAM171B FAM3C FGF18 FH FKBP5 FLG2 GAPDH GCSH GEMIN4 GFAP GLCCI1 GLO1 GLRX2 GLUL GMPPA GNAI1 GNAQ GNG12 GOLM1 GPD1 GPKOW GRIN2A GSTZ1 GTF3C4 HAPLN4 HEBP1 HELZ2 HIBADH HLA-B HMGB1 HPS5 HSPA5 HSPA8 HSPA9 IDE IGF2BP1 IGFBP6 IGSF10 IGSF9B ILK ITPK1 KAZN KCNQ3 KGD4 KHSRP KRAS KRT5 KRT8 KRT82 LBH LEMD2 LLGL1 LOC102724023 LRRC4C LSM7 LYVE1 LZIC MAGI3 MANF MAP1B MAPK8IP3 MAPT MARCKSL1 MAST4 MBP MDH2 MEGF9 MEIOC MESD MINDY1 MIX23 MOG MRTFB MT-ATP8 MTFR1L MYCBP2 MYL4 MYLK NADK2 NAT1 NCAM1 NDRG2 NDUFAB1 NDUFAF8 NECTIN1 NEFM NHERF1 NIT2 NOM1 NQO1 NRXN3 NUDT14 OSBPL6 OXCT1 PAFAH1B3 PBDC1 PCNX4 PDCD5 PEBP1 PEDS1-UBE2V1 PFDN1 PGLS PGM5 PID1 PIPOX PKIA PKM PLIN4 PPA1 PPIF PRAG1 PRDX3 PRDX6 PREPL PRR36 PRRG1 PRRT3 PSMB6 PTPN7 PTPRQ PTPRZ1 PURA PVALB RAB14 RAB1A RAB26 RAB4A RAB4B RAB9A RAP1A RASA1 RBKS RBP1 RETREG3 RTN4RL2 S100A4 S100A7 SAMD12 SARNP SBDS SCAF4 SCG3 SCRN1 SELENBP1 SEMA4D SERPINE2 SEZ6L SKIL SKP1 SLC12A1 SLC16A10 SLC1A2 SLC2A1 SLC4A10 SLTM SNRPA1 SNRPD1 SNTB2 SOD1 SPARCL1 SPTAN1 SRI SRSF1 SRSF11 STX1B SV2A SVIP SYNE1 SZRD1 TACC1 TANGO2 TBC1D5 TF TFG TIMCC TMEM80 TMSB15A TMX1 TNFRSF21 TOR1AIP2 TPD52L1 TPM4 TWF1 UBXN7 UGGT2 VAMP2 VCL WASF3 WDR45B WDR7 WIPF2 WIPF3 YEATS2 ZBTB2 ZNF74
Column: 13195_2020_623_MOESM3_ESM.xlsx-Cluster6-Cluster_6
Caption: and distribution along the AD course, we performed fuzzy c-mean clustering as previously described [**2**]  Additional file 3

Genes (192): ACAD8 ACTRT1 ADCY10 AIF1 AKR1E2 ALDOB AP2B1 APLP1 APOA2 APOC3 APP ARMC1 ASAP2 ATP2B4 BABAM1 BASP1 BCAS1 BORCS5 BORCS6 BPNT2 BSG CA2 CACNG8 CAPNS1 CDC42SE2 CHCHD6 CHGA CHMP2A CHMP4B CISD1 CIT CLTA CLU CNGB1 COA6 COPS8 COTL1 CRIP2 CRTAC1 CRYAB CRYM CSPG5 DDAH2 DDX6 DIDO1 DLG2 DMTN DPP7 DYNLRB2 ECI1 EGLN1 ENPP2 FAM169A FAM219A FBLN1 FGA FHIT FLYWCH1 GAB2 GALM GAP43 GMFB GNAO1 GNAT1 GPX1 GRAMD2B H1-2 HAGH HAPLN2 HEPACAM HINT1 HNMT HNRNPK HP HPR HPX HSDL2 ICAM5 IDH3A IGLL1 IRGQ ITIH4 ITPKB JCHAIN JMJD4 KCMF1 KCNQ2 KRT10 KRT14 KRT16 KRT2 KRT6B LAMP1 LAP3 LCMT1 LHPP LMNA MARCKS MEA1 MECP2 MED15 MKKS MLF2 MMP23B MPPE1 MSN MVD MYDGF MYO18A NEDD8-MDP1 NPC2 OCIAD1 ORM1 PAG1 PAXX PBLD PCBP2 PCNP PCSK2 PDLIM3 PDXK PDYN PFDN5 PKIG PLBD2 PLCXD2 PLEC PPP1R2B PPP3CC PRELP PRNP PROX1 PRRC2C PRRT1 PSAP PSMB9 PTMS PXN PYM1 RABL3 RABL6 RAC1 RCOR3 REEP1 REXO1 RHOB RNASET2 RNF114 RPL29 RPL38 S100A13 SAA2 SCD5 SCG5 SCRG1 SCRN3 SF3A1 SF3B2 SH3BGRL2 SMIM20 SOS2 STMN2 STOML2 SUMO2 SUPT6H TAX1BP3 TBC1D10B TCEAL3 TCEAL5 TCEAL6 TCOF1 THYN1 TIMM50 TMEM126B TMSB10 TPM1 TPPP3 TSPYL4 TTC9C UBE2I UBE4B VAT1 VCAN VCPIP1 VSTM2A VWA5A WBP1L WDR91 WNK1 XRCC5 ZFAND2B ZFAND5
Column: 13195_2020_623_MOESM3_ESM.xlsx-Cluster7-Cluster_7
Caption: and distribution along the AD course, we performed fuzzy c-mean clustering as previously described [**2**]  Additional file 3

Genes (431): ABHD10 ABRAXAS2 ACADSB ACAP1 ACSS1 ACTN4 ACTR2 ADISSP ADSS2 AIMP1 AJM1 AK2 AKR1B1 AKR1C3 AKT1S1 ALDH2 AMBP AMPD2 ANP32A AP2A1 AP2A2 APOA1 APOD APOL2 ARF5 ARPC2 ARPC5 ARSA ASL ASRGL1 ASS1 ATP1A2 ATP1A3 ATP2B2 ATP5PB ATP6V1A ATP6V1C1 ATP6V1G1 ATP6V1H B3GNT6 BCLAF1 BIN1 BLVRB BRK1 BTBD8 C2CD2L C8orf82 CA4 CACNA2D1 CADM3 CAMKV CAMLG CANX CAPZA1 CAPZB CBL CBR1 CBR3 CBX5 CCT7 CD81 CDC37 CELF2 CENPP CFAP251 CHL1 CHORDC1 CKAP5 CKB CLCC1 CLIC1 CLIP2 CLTB CLTC CMBL CMC4 CNBP CNPY3 CNTN1 CNTN2 CNTNAP2 COQ3 CORO1A CORO2B COX5A CPNE1 CPSF7 CRABP1 CRABP2 CRAT CRKL CRYZ CSNK1E CSTB CTSD CTTN CUL1 CYB5R3 CYRIB CYTH1 CYTH2 DCTD DCTN3 DCUN1D1 DDA1 DLGAP4 DNASE2 DNPH1 DPYSL2 DPYSL4 DUSP3 EEA1 EEF1D EFHD2 EIF2S2 EIF3I EIF4G1 EIF4G3 EIF4H ELOB ELOC ENO2 ENSA EPHX1 EPM2AIP1 EPRS1 EPS15L1 ETFB FABP3 FAHD2A FAM171A2 FASN FKBP3 FN3KRP FNTA GABARAP GABRB3 GAPDHS GATD1 GC GCFC2 GDA GDI1 GIT1 GM2A GMPPB GNA13 GNAI3 GNB2 GNB5 GNL1 GPD1L GPR179 GPT GSK3A GSTM5 GSTP1 GSTT2 GTF2A1 H3-3A HDGFL3 HDHD2 HGS HMGCL HNRNPC HNRNPDL HRAS HSBP1 HSPA1A HSPA4 HSPB8 HSPBP1 HSPH1 IDH3B IDI1 IGL IMPA1 INA JPT1 KBTBD11 KCTD13 KIAA0513 KLC2 KLK6 KNG1 KTN1 LARP1 LCP1 LDHA LDHB LDHD LGALS3BP LMNB2 LMTK3 LSM12 LXN LYNX1 LYPLA1 LYRM4 LYRM7 LYSMD2 MAGI2 MAP1LC3A MAP1LC3B MAP2 MAP2K1 MAP7D1 MAPK1 MDH1 MOCS2 MRAS MRPL13 MSRB2 MT3 MYL6B NACAD NAP1L4 NAPG NAPRT NAXD NCALD NCAN NCS1 NDUFA2 NDUFV1 NECAB2 NLGN3 NMT1 NOL3 NONO NPEPPS NPLOC4 NPM1 NPTN NPY NRAS NSF NSFL1C NT5DC3 NTM NUDC NUDT5 NUMB NUP107 NUTF2 OGA OGFR OGFRL1 OLA1 OTUB1 PABPC1 PABPN1 PACSIN1 PACSIN2 PAFAH1B1 PAICS PCCA PCDH1 PCMT1 PCSK1 PDCD6IP PDHA1 PDHB PDIA4 PDLIM4 PDXK PEA15 PFAS PFDN2 PFDN4 PFDN6 PFKM PFN1 PGAM1 PGK1 PGM2L1 PGP PHPT1 PHYHIPL PIN1 PIR PITHD1 PITPNA PLD3 PLP1 PLS1 PNPO PPIB PPIL3 PPM1A PPM1H PPP1R11 PPP1R7 PPP1R9A PPP2CA PPP3CB PPP3R1 PRDX1 PRKACA PRKAR2A PRKAR2B PRPSAP1 PRSS3 PRTFDC1 PSAT1 PSMA1 PSMA2 PSMA4 PSMC4 PSME1 PSME3 PSPC1 PSPH PTGDS PTGR1 PTPA PTPN11 PYGM QKI QNG1 RAB11B RAB11FIP5 RAB12 RAB18 RAB21 RAB23 RAB35 RAB3A RAB3C RAB6A RAB7A RAN RANBP1 RAP2A RAP2C RBBP4 RBMXL1 RBSN RBX1 RCSD1 RGN RHOG RIMS3 RMDN3 RNH1 ROCK2 RPL8 RPS28 RRBP1 RTN4 S100A16 SAR1B SARS2 SCLY SDHA SELENOW SERPINB6 SETD7 SGIP1 SH3GL2 SHANK3 SHISA9 SHROOM2 SIAE SLC17A7 SNAP25 SNX3 SNX5 SPAG9 SPART SPTBN1 SRA1 SRGAP2 SRP9 SSB STAU2 STRN STRN3 SUMF2 SUOX SYN1 SYN2 SYN3 SYNPO SYT5 TAGLN3 TAOK1 TBC1D24 THEMIS THOP1 THTPA THUMPD1 THY1 TIMP2 TIPRL TMT1A TNIK TNR TNS1 TOLLIP TPD52 TPM4 TPT1 TRIM2 TSNAX TTR TUBA1C TUBA8 UBA1 UBE2A UBE2N UBE2V2 UBQLN1 UCHL1 UCHL3 UFC1 UGP2 USP10 VBP1 VDAC3 VGF VPS26B WARS1 WASL WBP2 YTHDF3 YWHAB YWHAH YWHAQ ZFYVE19 ZYX
Column: 13195_2020_623_MOESM3_ESM.xlsx-Cluster8-Cluster_8
Caption: and distribution along the AD course, we performed fuzzy c-mean clustering as previously described [**2**]  Additional file 3

Genes (252): ABCE1 ABI1 ABI2 ACBD3 ACOT2 ACTB AIP AKAP5 ALAS2 ANXA1 ANXA2 AP2M1 APC2 APLP2 APRT ARF4 ARHGAP1 ARHGAP5 ARL8B ATAT1 ATP5F1A ATP5ME ATP5PD ATP6AP2 ATP8A1 BABAM2 BAX BCL2L13 BEGAIN C1QBP CACNA1A CACYBP CADPS CALR CAMSAP1 CAND2 CASKIN1 CBARP CCT2 CDK5 CDK5RAP3 CEP41 CHML CLCNKB CNKSR2 CNN3 COA4 COPA CPSF6 CSE1L CTNNB1 CTNND2 DAZAP1 DDX5 DENND4B DEPDC1 DET1 DIAPH1 DLG1 DLGAP2 DNAJC6 DNM1L DOC2A DOCK1 DRG1 DSTN EDC4 EHD1 EIF3A EIF3E EIF5A ENAH EPB41 ERP44 FARSA FBXL18 FBXO44 FDXR FMN2 FSTL5 G6PD GAD2 GART GATAD2A GGA3 GPHN GPX4 GSPT1 H2AC11 H2AC6 HADH HAPLN3 HINFP HINT3 HNRNPA2B1 HNRNPA3 HNRNPD HNRNPF HNRNPH3 HNRNPM HSPA12B HYOU1 ICA1 IL6ST INPP5D IPO5 KCNAB2 KIF5B KLC4 LAMTOR2 LAMTOR5 LINGO1 LMNB1 LRRC47 LSM14A LY6H MAGED2 MAP2K2 MATR3 MCEE MFSD6 MGLL MMP3 MTA1 MTHFD1 MXD3 MYH9 MYL12A MYO18B MYO5A NAMPT NANS NAP1L1 NAPA NAXE NBEA NCAM2 NCKAP1 NDRG3 NDUFA13 NDUFAF3 NDUFS1 NNT NOTCH2 NRDC NRGN NYAP2 OSBP2 OSBPL1A PA2G4 PAIP1 PANK2 PARK7 PARP1 PCCB PDPK1 PDS5A PFKFB2 PFKL PFN2 PGRMC1 PHB2 PHF24 PIK3C2A PITRM1 PLCG1 PLCL2 PLEKHO2 PLP2 PLPBP PLXNA1 PLXNA4 PNN PNOC POLR2E PPIH PPP2R5D PPP5C PRKAR1A PRKRA PRPF19 PSMC6 PSMD11 PSMD12 PSMD13 PSMD8 PTK2 PYCR1 RAB10 RAB5C RALB RANGAP1 RARS1 RASGRF2 RBM14 RBM39 RBP7 RCC2 RELCH REPS2 RIMBP2 RNF146 RPL23 RPL23A RPL6 RPS20 RPS25 RPS4X RTCB RUFY1 RUVBL1 S100A1 SCAI SEC22B SFPQ SFT2D3 SFXN3 SH2D5 SHMT2 SHTN1 SLC25A11 SLC25A6 SLC4A4 SNTA1 SRC SSBP1 STK32C STX1A SUGT1 SYP TANC1 TBCB TCERG1 THRAP3 TIGAR TLN2 TRIM28 TRIP13 TSC22D4 TSLIG3B TUBB2B TUBB4B TWF2 UQCC3 UROD USO1 USP25 USP8 VTA1 WNT16 XPO1 YAP1
Column: 13195_2020_623_MOESM3_ESM.xlsx-Cluster9-Cluster_9
Caption: and distribution along the AD course, we performed fuzzy c-mean clustering as previously described [**2**]  Additional file 3

Genes (176): AASS ACADL ACOT13 ACSM1 ACTR1A ADGRA1 ADGRL1 AFDN AIF1L AMER2 ANLN ANXA11 AP5Z1 APBB1 APOO ARHGAP32 ATMIN BAALC BAD BET1L BOD1 BRD1 BTF3L4 C9orf78 CA3 CACNB2 CAMK2G CCDC110 CCDC18 CDC42EP1 CHMP2B CKMT2 CMC2 CNN1 COPRS COX17 COXFA4 CPB2 CPLANE1 CTNND1 DDB1 DEPDC7 EDNRB EIF3K EIF4B EPYC ERI3 ERO1A F11 FABP4 FAH FAM241B FHL1 FXYD1 FXYD7 G3BP1 GABARAPL2 GAL GGT5 GLIPR2 GLT8D1 GLTP GNG4 GNG5 H2AZ1 HBA1 HBA2 HBG1 HCCS HNRNPA2B1 ID3 IDH2 IGFBP4 IGFBP5 IGL IMP3 INPP1 IQSEC2 IST1 ISYNA1 KIF15 KRT3 L3HYPDH LAMB2 LAT LENG1 LINGO3 LRRC20 LYPLA2 MAP7 MCAM MCPH1 MDFIC MINDY2 MPI MT-ND1 MT1B MT1F MT1G MTM1 MTPN MTSS1 MXRA7 MYL1 MYL2 MYL3 NDUFC2 NDUFS6 NEO1 NHS NHSL3 NT5DC1 PAIP2B PAM PCBD1 PCDH17 PCP4 PFKP PLBD1 PLIN3 PLK4 PNKD PPP1R3F PPP6R3 PRR18 PSMD5 PTP4A2 RAB11A RAB11FIP4 RABGAP1 RBM15 RFTN2 RICTOR RIMS1 RNF213 RPS3 SACK1G SAPCD1 SETD2 SFXN5 SHOC1 SHQ1 SIGLEC11 SLC16A2 SLC24A2 SLC25A25 SLC4A1 SLC7A2 SLC7A5 SMARCA2 SNAP23 SNN SNX30 SORCS3 SPP1 SYMPK TANC2 TCHHL1 TLL1 TMEM51 TNNC1 TNNI3 TOM1L2 TP53I3 TPM1 TRIM58 TRIM62 TRIP4 TRPT1 TSPAN14 TSSK4 UBL7 WDR44 XPO7 ZC2HC1A ZNF408
Column: 13195_2020_623_MOESM3_ESM.xlsx-Cluster10-Cluster_10
Caption: and distribution along the AD course, we performed fuzzy c-mean clustering as previously described [**2**]  Additional file 3

Paper: PMC7210691
